Gene lists read by software from the paper's tables and supplementary files (Rummagene). Names were converted to human gene symbols, whatever the organism studied; row order is not kept.

Genes (16): WIPI2, ATG2A, PLIN5, RAB18, ANXA2, PLIN1, NDE1, ALDOA, ACACA, CAV1, LASP1, RAB7A, RAB13, ACSL3, GPAT3, PRKDC
Column: main.nxml-Table_1-LD_protein

Genes (11): WIPI2, RAB7A, PLIN1, LASP1, RAB8A, ACACA, CAV1, ACSL3, NDE1, PLIN5, ANXA2
Column: main.nxml-Table_2-LD_protein

Paper: PMC12799379
